Source: Rummagene, which extracts columns of genes from supplementary tables. Genes are given as human symbols even where the study used another organism, and not in the table's order.

Genes (1112): AARD, ABCA1, ABCA10, ABCA6, ABCA8, ABCA9, ABCB11, ABCG5, ABCG8, ABHD1, ABHD11, ABT1, ACAA2, ACACB, ACAD10, ACAT2, ACP2, ACP5, ACSS2, ACTR5, ADAM10, ADAMTS13, ADAMTSL2, ADGRF3, ADM2, ADRA2C, AGAP4, AGBL2, AGBL5, AGGF1, AGO2, AGPAT4, AHCYL1, AIFM3, AKR1C1, AKR1C2, AKR1C3, AKR1C4, AKR1C8, AKR1E2, ALDH16A1, ALDH1A2, ALDH2, ALG6, ALK, ALKBH2, ALOX5, AMFR, AMIGO1, AMMECR1, AMZ2, ANAPC7, ANGPTL3, ANGPTL6, ANGPTL8, ANKDD1B, ANKRD13A, ANKRD31, ANKS1A, ANXA2, AP1M2, AP2A1, APOA1, APOA4, APOA5, APOB, APOC1, APOC2, APOC3, APOC4, APOE, ARFGAP2, ARHGEF28, ARL2BP, ARMC6, ARRB1, ARSG, ASAH1, ASAP3, ASXL2, ATG4C, ATG4D, ATP13A1, ATP4B, ATP5MG, ATRAID, ATXN2, ATXN7L2, AUNIP, B3GALT1, B4GALNT2, BABAM2, BACE1, BAX, BAZ1B, BBS2, BBS5, BCAM, BCAT2, BCL3, BCL7B, BLK, BLOC1S3, BLTP3A, BORCS8, BORCS8-MEF2B, BRAP, BRD3, BUD13, C11orf71, C12orf43, C17orf58, C18orf32, C19orf38, C19orf73, C1QA, C1QB, C1QC, C1QTNF4, C20orf173, C8A, C8B, C8orf74, C8orf76, CA8, CABP1, CACFD1, CACHD1, CAD, CADM1, CADM4, CALHM4, CALHM5, CALM3, CAMKK2, CAMKMT, CARM1, CBLC, CCDC116, CCDC121, CCDC159, CCDC171, CCDC92, CCL17, CCL22, CCNB2, CDC16, CDC27, CDH1, CDH3, CDK5RAP3, CDKN2D, CEACAM16, CEACAM19, CEACAM21, CEACAM4, CEACAM5, CEACAM7, CEACAM8, CELF1, CELSR2, CENPA, CEP164, CEP250, CEP85, CEP85L, CER1, CERS1, CERS6, CERT1, CES5A, CETP, CFAP276, CFAP53, CGB2, CGREF1, CHAMP1, CHCHD7, CHD6, CHD7, CHRAC1, CHRDL1, CHTF8, CILP2, CIMAP1B, CKAP5, CKM, CLASRP, CLDN23, CLDN3, CLIC4, CLIP2, CLPS, CLPTM1, CMKLR1, CNBD2, CNKSR1, CNN1, COG8, COL10A1, COQ5, COX6A1, COX7A2L, CPNE1, CPNE2, CPT1C, CRHBP, CRLF1, CRTC1, CSTPP1, CTIF, CTSB, CUTA, CX3CL1, CXCL17, CXXC1, CYB561D1, CYLC2, CYP2J2, CYP7A1, DACT3, DAO, DCX, DDB2, DDX31, DEF6, DEFB107B, DEFB130A, DEFB134, DEFB135, DEFB136, DENND3, DEPP1, DGAT2, DHRS9, DHX35, DMRTC2, DNAJC5G, DNAJC6, DNM2, DOCK6, DOCK7, DOK7, DRC1, DSE, DYM, DYNC2LI1, DYNLL1, E2F2, ECSIT, EDEM2, EFCAB13, EFCAB7, EIF2B4, EIF3H, EIF4H, EIF6, ELAPOR1, ELAVL3, ELL, ELOA2, ELOF1, EMILIN1, EMILIN3, EML2, ENC1, EPB41L1, EPOR, ERCC1, ERCC2, ERGIC3, ERI1, ERICH2, ERP29, EXOC3L2, EXTL1, F2R, F2RL1, F2RL2, FAM110B, FAM110D, FAM162B, FAM163B, FAM167A, FAM169A, FAM180B, FAM20A, FAM216A, FAM222A, FAM81A, FAM86B1, FANCE, FBXO46, FCGRT, FDFT1, FGF21, FKBP5, FKBP6, FKBP8, FKTN, FNBP4, FNDC1, FNDC4, FNDC7, FOLH1, FOSB, FOSL2, FOXA3, FOXD3, FOXN4, FREM1, FRK, FSD1L, FTL, FUT1, FUT2, FYB2, FZD9, GABBR1, GAD1, GAS6, GATA4, GATAD2A, GATC, GBGT1, GCKR, GCNT3, GCNT4, GDAP1L1, GDF1, GDF5, GDF7, GEMIN5, GEMIN7, GFM2, GGT7, GINS3, GIT2, GLTP, GMIP, GNAI3, GPN1, GPN3, GPR61, GPSM2, GPX5, GPX6, GRM4, GSTM1, GSTM4, GTF2A2, GTF3C2, GTF3C4, GTF3C5, GVQW3, GYS1, H1-1, H1-5, H1-6, H2AC11, H2AC12, H2AC13, H2AC14, H2AC15, H2AC16, H2AC17, H2AC4, H2BC11, H2BC12, H2BC13, H2BC14, H2BC15, H2BC17, H3C1, H3C10, H3C11, H3C12, H3C2, H4C1, H4C11, H4C12, H4C13, H4C2, H4C3, H4C8, H4C9, HAPLN4, HAS3, HAVCR1, HAVCR2, HDAC10, HDAC2, HECTD4, HERPUD1, HEXB, HFE, HGFAC, HMGCR, HMGN4, HNF1A, HNF4A, HNRNPR, HOOK1, HOXB3, HOXB6, HOXB7, HOXB8, HOXB9, HS1BP3, HS3ST5, HSD17B14, HTR3A, ICAM3, ICAM4, ID3, IER3IP1, IFT172, IGF2R, IGSF23, IL10RA, ILF3, ILRUN, IP6K3, IQGAP2, IRF2BP2, IRGC, IRGQ, IRX6, ISCU, ITGB3, ITGB3BP, IZUMO1, KANK2, KANK4, KBTBD4, KCNG3, KCNJ16, KCNJ2, KCNN1, KCNN4, KCTD10, KDM2B, KEAP1, KHK, KLC3, KLHL29, KLHL35, KMT2A, KPNA5, KPNB1, KRI1, KRTCAP3, L3MBTL1, LAPTM4A, LAT2, LDAH, LDHAL6B, LDLR, LDLRAP1, LEMD2, LHB, LIMK1, LIPC, LIPE, LIPG, LMF2, LPA, LPAR2, LPCAT2, LPIN3, LPL, LRP2, LRP4, LRPAP1, LRPPRC, LRRC32, LRRC46, LSM11, LURAP1L, LYPD4, LYPD5, LYPLA2, LZTR1, MACO1, MADD, MAFB, MAMSTR, MAN1C1, MAP3K21, MAP3K4, MAP6, MAPK13, MAPKAPK5, MAPRE3, MARK4, MAS1, MAS1L, MAST1, MATN3, MAU2, MED22, MED26, MEF2B, MEIOSIN, METTL27, MFHAS1, MINDY2, MIOX, MLEC, MLN, MLXIPL, MMAB, MMP24, MOGAT2, MORN3, MPDZ, MPV17, MPV17L2, MRPL10, MRPL18, MRPL22, MRPL33, MRPL4, MSANTD1, MSGN1, MSRA, MT1A, MT1B, MT1E, MT1F, MT1G, MT1H, MT1M, MT1X, MT2A, MT3, MT4, MTA3, MTCH2, MTFR1L, MTMR9, MVK, MYBPC3, MYBPHL, MYC, MYH7B, MYL4, MYMK, MYO1E, MYO1H, MYO5B, MYPOP, NAA25, NAT1, NAT2, NCAN, NCAPH2, NCOA6, NDUFA13, NDUFB9, NDUFS3, NECTIN2, NEIL2, NET1, NFAT5, NFIA, NFS1, NIP7, NIPSNAP3A, NIPSNAP3B, NKAPL, NKPD1, NLRC5, NNMT, NOB1, NOSIP, NOSTRIN, NPAS1, NPEPPS, NPY4R, NQO1, NR1H3, NR2C2AP, NRBP1, NSA2, NSMAF, NSMCE2, NSUN5, NT5DC1, NTN5, NUDT21, NUDT3, NUP160, NUP93, NXPE1, NXPE2, NXPE4, OAS1, OAS2, OAS3, OASL, OBP2B, OGFOD1, OR10C1, OR11A1, OR12D2, OR12D3, OR13A1, OR14J1, OR2B2, OR2B3, OR2B6, OR2H1, OR2H2, OR2J1, OR2J2, OR2J3, OR2W1, OR4A47, OR4A5, OR4B1, OR4C12, OR4C13, OR4C3, OR4C5, OR4S1, OR4X1, OR4X2, OR5V1, OSBPL7, OST4, OTOP1, OXER1, P2RX4, P2RX7, PACRG, PACSIN1, PACSIN3, PAFAH1B2, PAFAH2, PANX2, PAQR7, PBX4, PCSK7, PCSK9, PDE4C, PFKP, PGM1, PHF20, PIH1D1, PINX1, PITHD1, PLAG1, PLB1, PLCG1, PLEKHH2, PLG, PLLP, PLPP3, PLPPR2, PLXNB2, PNKP, PNLDC1, PNPO, POC5, POLK, POLR1G, POM121, POM121L2, POP5, PPARD, PPFIA3, PPIL2, PPM1F, PPM1G, PPM1N, PPP1CB, PPP1CC, PPP1R13L, PPP1R37, PPP1R3B, PPP6R2, PPTC7, PRAG1, PRDM4, PREB, PREPL, PRKAA2, PRKAR1A, PRKCSH, PRKN, PRMT1, PRMT7, PROCR, PRR15L, PRR30, PRSS16, PRSS54, PSG8, PSG9, PSIP1, PSMA5, PSMC3, PSME3IP1, PSRC1, PTPMT1, PTPN11, PTPRJ, PTPRT, PUM2, PVR, PWP1, PXN, QKI, QPCTL, QTRT1, RAB10, RAB2A, RAB3D, RAB5IF, RABL2B, RAD21, RAD9B, RALGAPB, RALGDS, RAPSN, RASAL1, RASIP1, RAVER1, RAVER2, RBKS, RBM12, RBM34, RBM39, RBM7, RCAN3, RCN3, RDH14, RELB, REX1BD, REXO2, REXO4, RFC2, RFLNA, RFX6, RFXANK, RGL3, RGS12, RHCE, RHD, RHOB, RHOF, RIMBP3C, RNF10, RNF111, RNF139, RNF214, ROMO1, RP1L1, RPH3A, RPL11, RPL13A, RPL17, RPL17-C18orf32, RPL18, RPL6, RPL7A, RPRML, RPS10, RPS10-NUDT3, RPS11, RRAS, RSPH3, RSPH4A, RSPH6A, RSPRY1, RSRP1, RTBDN, RTL4, RTL9, RTN2, RUVBL2, RWDD1, S1PR5, SACK1C, SAMD12, SARDH, SART3, SBF1, SCAF1, SCAND1, SCAND3, SCARB1, SCN7A, SCN9A, SCO2, SCRN2, SCUBE3, SDC1, SDCBP, SDF2L1, SELENON, SELPLG, SETD1B, SFMBT2, SGCD, SGK2, SH2B3, SH3BGRL3, SIDT2, SIK3, SIRT4, SKA1, SKOR2, SLC12A3, SLC16A6, SLC17A1, SLC17A2, SLC17A3, SLC22A1, SLC22A2, SLC22A3, SLC25A42, SLC2A6, SLC30A3, SLC30A8, SLC35F6, SLC35G5, SLC39A13, SLC44A1, SLC44A2, SLC4A1AP, SLC5A6, SLC6A16, SLC75A1, SLC7A6OS, SLC8A2, SLTM, SMAD7, SMARCA4, SMC6, SMG9, SMIM29, SMPD3, SNAPC3, SNRPC, SNRPD2, SNTB2, SNX17, SOD2, SORT1, SOX7, SP5, SP6, SPAG4, SPATA31H1, SPC24, SPC25, SPDEF, SPDYA, SPHK2, SPI1, SPPL3, SQLE, SRRM1, SRRM5, SRSF6, SRSF9, SSBP4, SSH1, STK38, STK39, STKLD1, STMN1, STRN4, STX1A, STXBP3, SUGP1, SUGP2, SULT2B1, SUPT7L, SURF1, SURF2, SURF4, SURF6, SV2C, SVOP, SWSAP1, SYF2, SYMPK, SYNGAP1, SYPL2, TAF11, TAF13, TAGLN, TAL2, TANGO6, TARBP1, TASOR2, TATDN1, TBKBP1, TBL2, TBX21, TBX5, TCEA3, TCF12, TCF23, TCHP, TCP1, TCP11, TCTN1, TDRD15, TERF2, THADA, THAP12, THG1L, TIMD4, TIMM29, TLDC2, TM6SF2, TMED1, TMED6, TMEM116, TMEM132B, TMEM160, TMEM161A, TMEM164, TMEM167B, TMEM205, TMEM214, TMEM25, TMEM255B, TMEM270, TMEM38B, TMEM50A, TMEM59, TMEM59L, TMEM72, TMPRSS11B, TMPRSS11E, TMPRSS13, TMPRSS4, TMPRSS5, TNKS, TOMM20, TOMM40, TOP1, TP53INP2, TRAFD1, TRAPPC3L, TRAPPC6A, TRAPPC9, TRIAP1, TRIB1, TRIM27, TRIM38, TRIM49B, TRIM50, TRIM54, TRIM64C, TRIM74, TRMT61B, TRPC4AP, TRPS1, TRPV4, TSKS, TSPAN16, TSPYL4, TSSK6, TTC21B, TTC32, TTC39B, TUBAL3, TULP1, TYMP, UBA52, UBC, UBD, UBE2L3, UBE3B, UBE4A, UBXN2B, UCN, UCN3, UGT2A1, UGT2A2, UGT2A3, UGT2B10, UGT2B11, UGT2B17, UGT2B28, UGT2B4, UGT2B7, UNC119B, UNG, UQCC1, UQCC2, USP1, USP24, USP28, USP30, UTP23, UTP4, UVRAG, VASP, VPS29, VPS37D, VPS4A, WASHC2C, WASHC5, WDR35, WDR43, WDR47, WIPI1, WNT11, WNT3, WNT9B, WSCD2, WTAP, WWP2, XIRP2, XKR6, YDJC, YIPF2, YJEFN3, YTHDC1, ZBED3, ZBTB16, ZBTB7C, ZDHHC21, ZFAND4, ZFP90, ZHX3, ZKSCAN3, ZKSCAN4, ZKSCAN8, ZNF100, ZNF101, ZNF112, ZNF14, ZNF155, ZNF165, ZNF180, ZNF184, ZNF20, ZNF208, ZNF22, ZNF221, ZNF222, ZNF223, ZNF224, ZNF225, ZNF226, ZNF227, ZNF229, ZNF230, ZNF233, ZNF234, ZNF235, ZNF239, ZNF253, ZNF280D, ZNF283, ZNF284, ZNF285, ZNF296, ZNF311, ZNF32, ZNF322, ZNF391, ZNF404, ZNF428, ZNF429, ZNF430, ZNF436, ZNF439, ZNF44, ZNF441, ZNF45, ZNF486, ZNF491, ZNF493, ZNF506, ZNF512, ZNF513, ZNF572, ZNF576, ZNF625, ZNF626, ZNF627, ZNF653, ZNF66, ZNF664, ZNF676, ZNF682, ZNF69, ZNF700, ZNF708, ZNF714, ZNF737, ZNF738, ZNF76, ZNF763, ZNF90, ZNF93, ZNF98, ZPR1, ZSCAN12, ZSCAN16, ZSCAN23, ZSCAN31, ZSCAN9
Column: 12916_2022_2399_MOESM1_ESM.xlsx-ST4D-HUGO
Caption: Health Ltd; biomarker quantification version 2020 [30]. Pre-release data from a random subset of **1**  Additional file 1: Supplementary Tables S1–S11

Genes (70): ABCA1, ALDH1A2, APOE, BAZ1B, BCAM, BCL7B, BEST1, BLTP3A, CATSPER2, CD300LG, CELSR2, CETP, CILP2, CLPTM1, CPT1A, CYP2C9, DAGLA, DARS1, DNAJC1, DOCK6, DOCK7, FADS2, FADS3, FNDC4, FRMD5, GALNT2, GATAD2A, GCKR, IGHMBP2, ILRUN, JMJD1C, LDLR, LIPG, LPL, MAP1A, MAU2, MCM6, MLLT10, MLXIPL, NCAN, NECTIN2, NRBF2, P4HA2, PARN, PBX4, PCSK9, PDXDC1, R3HDM1, RAB3GAP1, RAB3IL1, REEP3, SLC22A4, SLC22A5, SMARCA4, SNRPC, SNX17, SPATA31H1, ST3GAL4, SUGP1, SYT7, TBL2, TMEM258, TP53BP1, TUBGCP4, UBXN4, USP1, UVRAG, ZNF101, ZPR1, ZRANB3
Column: 12916_2022_2399_MOESM1_ESM.xlsx-ST6A-SNP_Gene_ID
Caption: Health Ltd; biomarker quantification version 2020 [30]. Pre-release data from a random subset of **1**  Additional file 1: Supplementary Tables S1–S11

Genes (57): ABO, AGBL2, ALDH2, ANKRD31, APOA5, APOB, APOC1, APOC3, BCAM, BCL7B, BSND, C12orf43, C1QTNF4, C20orf173, CELSR2, CILP2, CLPTM1, CRIPTO3, FADS2, FADS3, FDFT1, FNBP4, FUT2, GCKR, H1-3, H2BC9, HECTD4, HERPUD1, HGFAC, LIPG, LPL, MAS1, MAU2, MLXIPL, MTCH2, NDUFS3, NUP160, POC5, PPM1G, PRAG1, PSMC3, RAPSN, RELB, RTL9, SLC22A2, SMARCA4, TBL2, TCP11, TDRD15, TIMD4, TRAFD1, TRIB1, UBE3B, UBXN2B, ZHX3, ZNF101, ZNF311
Column: 12916_2022_2399_MOESM1_ESM.xlsx-ST6C-UpGene
Caption: Health Ltd; biomarker quantification version 2020 [30]. Pre-release data from a random subset of **1**  Additional file 1: Supplementary Tables S1–S11

Genes (56): ACAA2, AGBL2, APOA1, APOC4, APOE, ATG4C, BCAM, BCL3, BRAP, BUD13, CELF1, CETP, CLASRP, CRIPTO3, CTSB, CYP7A1, DHRS9, DOK7, ERGIC3, FADS3, FAM180B, FNBP4, GATAD2A, H3C8, H4C6, HAVCR1, HECTD4, IGF2R, ILRUN, LDLR, MAFB, MAMSTR, MLXIPL, MMAB, MOG, MRPL33, MTCH2, NECTIN2, NRBP1, NUP160, OASL, PBX4, PCSK9, PSRC1, PTPRJ, RAB3IL1, RAPSN, RELB, RPL6, SCUBE3, SLC22A3, SPATA31H1, TBL2, TDRD15, UBXN2B, VPS37D
Column: 12916_2022_2399_MOESM1_ESM.xlsx-ST6C-DownGene
Caption: Health Ltd; biomarker quantification version 2020 [30]. Pre-release data from a random subset of **1**  Additional file 1: Supplementary Tables S1–S11

Genes (115): ABCA1, ABCG8, ABO, AGBL2, ALDH1A2, ANKDD1B, ANKRD31, APOA5, APOB, APOC1, APOC3, APOE, ASAP3, ATXN2, BAZ1B, BCAM, BCL3, BCL7B, BEST1, BLK, BLTP3A, BUD13, C12orf43, CBLC, CELF1, CELSR2, CERT1, CETP, CHRDL1, CILP2, CLPTM1, CTSB, DAGLA, DOCK6, DOCK7, ERGIC3, FADS2, FADS3, FAM167A, FCGRT, FDFT1, FNBP4, FNDC4, FUT2, GAS6, GATAD2A, GCKR, HAVCR1, HECTD4, HGFAC, HMGCR, HNF1A, IGF2R, ILRUN, KCTD10, LDLR, LIPG, LPA, LPL, MACO1, MARCHF8, MAU2, MLXIPL, MMAB, MRPL33, MSRA, MTCH2, MVK, MYO1H, NAA25, NCAN, NECTIN2, NUP160, PAFAH1B2, PBX4, PCSK7, PCSK9, PLCG1, PLG, POC5, POLK, PRAG1, PSMC3, PTPN11, RAB3IL1, RCN3, RELB, RGS12, RHCE, RPH3A, SH2B3, SIK3, SLC22A1, SLC22A2, SLC22A3, SLC5A6, SMARCA4, SNRPC, SNX17, SPATA31H1, SPI1, SUGP1, TBL2, TIMD4, TMEM258, TMEM50A, TOP1, TTC39B, UBXN2B, USP1, USP24, XKR6, ZHX3, ZNF101, ZPR1
Column: 12916_2022_2399_MOESM1_ESM.xlsx-ST6C-SNP_Gene_ID
Caption: Health Ltd; biomarker quantification version 2020 [30]. Pre-release data from a random subset of **1**  Additional file 1: Supplementary Tables S1–S11

Genes (59): ABO, AGBL2, ALDH2, ANKRD31, APOA5, APOB, APOC1, APOC3, BCAM, BCL7B, BSND, C12orf43, C1QTNF4, C20orf173, CELSR2, CILP2, CLPTM1, CRIPTO3, FDFT1, FNBP4, FRK, FUT2, GCKR, HECTD4, HERPUD1, HGFAC, KPNB1, LIPG, MAU2, MLXIPL, MOGAT2, MTCH2, NAT2, NDUFS3, NUP160, POC5, PPM1G, PRAG1, PSMC3, RAPSN, RELB, RTL9, SLC12A3, SLC22A2, SMARCA4, TBL2, TCP11, TDRD15, TIMD4, TRAFD1, TRIB1, TRPS1, UBE2L3, UBE3B, UBXN2B, YDJC, ZHX3, ZNF101, ZNF311
Column: 12916_2022_2399_MOESM1_ESM.xlsx-ST6D-UpGene
Caption: Health Ltd; biomarker quantification version 2020 [30]. Pre-release data from a random subset of **1**  Additional file 1: Supplementary Tables S1–S11

Genes (59): ACAA2, AGBL2, APOA1, APOC4, APOE, ATG4C, BCAM, BCL3, BRAP, BUD13, CCDC116, CELF1, CETP, CLASRP, CRIPTO3, CTSB, CYP7A1, DOK7, ERGIC3, FAM180B, FNBP4, GATA4, GATAD2A, HAVCR1, HECTD4, HERPUD1, ILRUN, LDLR, MAFB, MAMSTR, MLXIPL, MMAB, MOG, MRPL33, MTCH2, NECTIN2, NPEPPS, NRBP1, NT5DC1, NUP160, OASL, PBX4, PCSK9, PSD3, PSRC1, PTPRJ, RAPSN, RELB, RPL6, SCUBE3, SLC22A3, SPATA31H1, SURF6, TBKBP1, TBL2, TDRD15, UBXN2B, VPS37D, YDJC
Column: 12916_2022_2399_MOESM1_ESM.xlsx-ST6D-DownGene
Caption: Health Ltd; biomarker quantification version 2020 [30]. Pre-release data from a random subset of **1**  Additional file 1: Supplementary Tables S1–S11

Genes (128): ABCA1, ABCG8, ABO, AGBL2, AKR1C3, AKR1C4, ALDH1A2, ANKDD1B, ANKRD31, APOA5, APOB, APOC1, APOC3, APOE, ASAP3, ATXN2, BAZ1B, BCAM, BCL3, BCL7B, BLK, BLTP3A, BUD13, C12orf43, CBLC, CELF1, CELSR2, CERT1, CETP, CHRDL1, CILP2, CLPTM1, CTSB, DOCK6, DOCK7, DOK7, EFCAB13, ERGIC3, FAM167A, FCGRT, FDFT1, FNBP4, FNDC4, FRK, FUT2, GAS6, GATA4, GATAD2A, GCKR, HAVCR1, HECTD4, HERPUD1, HGFAC, HMGCR, HNF1A, HNF4A, IGF2R, ILRUN, KCTD10, KPNB1, LDLR, LIPG, LPA, MACO1, MARCHF8, MAU2, MLXIPL, MMAB, MRPL33, MSRA, MTCH2, MVK, MYO1H, NAA25, NAT2, NCAN, NECTIN2, NPEPPS, NUP160, NUP93, OASL, PAFAH1B2, PBX4, PCSK7, PCSK9, PLCG1, PLG, POC5, POLK, PPP6R2, PRAG1, PSMC3, PTPN11, PTPRJ, RCN3, RELB, RGS12, RHCE, RPH3A, SH2B3, SIK3, SLC22A1, SLC22A2, SLC22A3, SLC5A6, SMARCA4, SNRPC, SNX17, SPATA31H1, SPI1, SUGP1, TBL2, TIMD4, TMEM50A, TOP1, TRPS1, UBE2L3, UBE3B, UBXN2B, USP1, USP24, UVRAG, XKR6, YDJC, ZHX3, ZNF101, ZNF76, ZPR1
Column: 12916_2022_2399_MOESM1_ESM.xlsx-ST6D-SNP_Gene_ID
Caption: Health Ltd; biomarker quantification version 2020 [30]. Pre-release data from a random subset of **1**  Additional file 1: Supplementary Tables S1–S11

Paper: PMC9190170 (part 4 of 4)
